Gene lists read by software from the paper's tables and supplementary files (Rummagene). Names were converted to human gene symbols, whatever the organism studied; row order is not kept.

Genes (13): FUCA1, AKT3, MXI1, NPNT, DCBLD2, TRERF1, IL6ST, NMT2, THRA, CCNE2, RGL1, SLC7A11, FZD3
Column: ijms-22-11861.nxml--Gene_Symbol
Caption: [38]. Only miR-gene targets that were negatively correlated were selected. Data is summarized in **Table 1**  Sixty-eight human miRs were differentially expressed in LS vs Control (FC = 1.5 and p < 0.05). Data was combined with the 130 differentially expressed genes from the mRNA analysis (same cutoff). Only miR-gene targets that were negatively correlated were selected. First three rows represent miR information, including miR name, p-value and fold-change in LS vs. control (up-regulation in pink and down-regulation in gray). The additional columns present miR-targets from gene expression experiments, including p-value and fold-change as revealed above. Pearson’s correlation analysis presents negative correlations between miR and gene fold-change differences with significant p-values (last column)AKT3NMT2IL6STMXI1NPNTTHRASLC7A11DCBLD2CCNE2FUCA1FZD3RGL1TRERF1

Paper: PMC8584665
